Paper: PMC11849811
Gene lists read by software from the paper's tables and supplementary files (Rummagene). Names were converted to human gene symbols, whatever the organism studied; row order is not kept.

Column: pone.0318249.s001.xlsx-CLD_association-GENE
Genes (33): SCNN1B, SCNN1D, ATP1A3, NHERF2, SLC9A5, SCNN1G, SLC9A2, SLC9A4, CDH1, F11R, SLC9A9, SLC26A3, ATP1B2, JAM2, SLC9A1, SLC12A2, CFTR, ATP1B3, SLC9B2, JAM3, ATP1A1, SLC12A1, SLC9A3, SLC9A8, SLC9C1, SLC26A6, SCNN1A, NHERF1, ATP1B1, GUCY2C, ATP1A4, TJP1, ATP1A2
